Paper: PMC13723882
Source: Rummagene, which extracts columns of genes from supplementary tables. Genes are given as human symbols even where the study used another organism, and not in the table's order.

Column: v1.xml-Table_1-No
Genes (8): C9, C7, C2, C6, C5, C3, C12orf57, C4A
